Paper: PMC10539424
Gene lists read by software from the paper's tables and supplementary files (Rummagene). Names were converted to human gene symbols, whatever the organism studied; row order is not kept.

Column: 43440_2023_Article_513.nxml--Gene_symbols
Caption: For mRNA expression, qRT-PCR was used, and β-actin was the gene of reference [**1**]  Primer pair characteristics of BBSome genesBBS1BBS2BBS4BBS5BBS7BBS9BBS18
Genes (7): BBIP1 BBS1 BBS2 BBS4 BBS5 BBS7 BBS9
